Gene lists read by software from the paper's tables and supplementary files (Rummagene). Names were converted to human gene symbols, whatever the organism studied; row order is not kept.

Genes (56): BCL6 CCL2 CCR7 CCR8 CD163 CD19 CD1C CD2 CD3D CD3E CD68 CD79A CD86 CD8A CD8B CEACAM8 CSF1R CTLA4 FOXP3 GATA3 GZMB HAVCR2 HLA-DPA1 HLA-DPB1 HLA-DQB1 HLA-DRA IFNG IL10 IL13 IL17A IL21 IRF5 ITGAM ITGAX KIR2DL1 KIR2DL3 KIR2DL4 KIR2DS4 KIR3DL1 KIR3DL2 KIR3DL3 LAG3 MS4A4A NOS2 NRP1 PDCD1 PTGS2 STAT1 STAT3 STAT4 STAT5A STAT5B STAT6 TBX21 TGFB1 VSIG4
Column: fonc-10-570819.nxml--Gene_markers
Caption: ITGAM, CCR7, DC markers, CD1C, NRP1, B cells markers, CD79A, CD19 in KIRP ( **Table 4**)  Correlation analysis between CTHRC1 and relate genes and markers of immune cells in TIMERCD19CD79ACD8ACD8BITGAXNRP1CD1CHLA-DPA1HLA-DRAHLA-DQB1HLA-DPB1PTGS2IRF5NOS2MS4A4AVSIG4CD163CSF1RCD86KIR2DS4KIR3DL3KIR3DL2KIR3DL1KIR2DL4KIR2DL3KIR2DL1CCR7ITGAMCEACAM8CD3DCD3ECD2CTLA4LAG3HAVCR2GZMBPDCD1CCL2IL10CD68BCL6IL21TBX21STAT4STAT1IFNGIL13GATA3STAT6STAT5ASTAT3IL17AFOXP3CCR8STAT5BTGFB1

Paper: PMC7898899
